Paper: PMC9174212
Source: Rummagene, which extracts columns of genes from supplementary tables. Genes are given as human symbols even where the study used another organism, and not in the table's order.

Column: 41467_2022_30759_MOESM10_ESM.xlsx-Suppl_Fig_5A-Proteins; 41467_2022_30759_MOESM10_ESM.xlsx-Suppl_Fig_5B-Unnamed_13
Genes (17): BCL6 CD27 CTLA4 FOXP3 GATA3 ICOS IL2RB IL7R IRF4 LAG3 MAF NFIL3 TBX21 TGFBR2 TIGIT TNFRSF4 ZBTB16

Column: 41467_2022_30759_MOESM10_ESM.xlsx-Suppl_Fig_7B-Cytokines; 41467_2022_30759_MOESM10_ESM.xlsx-Suppl_Fig_7D-Cytokines; 41467_2022_30759_MOESM10_ESM.xlsx-Suppl_Fig_7E-Cytokines
Genes (12): IL10 IL13 IL15 IL17A IL2 IL3 IL4 IL5 IL6 IL7 IL9 LIF
